Paper: PMC4906685
Gene lists read by software from the paper's tables and supplementary files (Rummagene). Names were converted to human gene symbols, whatever the organism studied; row order is not kept.

Column: 12885_2016_Article_2400.nxml--Gene_symbol
Caption: 19 genes in primary tumors and the corresponding liver metastases are shown in Table **3**  Correlation between mRNA levels in primary tumors and liverAREGEREGBTCEGFEGFRERBB2ERBB3ERBB4HBEGFHGFMETIGFIGF1RIGF2IGF2RMST1MST1RPTENTGFA
Genes (19): IGF1R HBEGF EREG BTC EGF AREG ERBB2 IGF1 ERBB4 MET TGFA EGFR IGF2R MST1R MST1 HGF IGF2 PTEN ERBB3
